Paper: PMC5324638
Gene lists read by software from the paper's tables and supplementary files (Rummagene). Names were converted to human gene symbols, whatever the organism studied; row order is not kept.

Column: APHA-219-573.nxml--TLR
Caption: Ten different types of TLRs have been described in humans (TLR**1**)  Known human Toll‐like receptors, described agonists and potential involvement in SI‐AKITLR1TLR2TLR3TLR4TLR5TLR6TLR7TLR8TLR9TLR10
Genes (10): TLR10, TLR8, TLR1, TLR3, TLR9, TLR7, TLR4, TLR6, TLR5, TLR2
